Paper: PMC7962318
Source: Rummagene, which extracts columns of genes from supplementary tables. Genes are given as human symbols even where the study used another organism, and not in the table's order.

Column: 40164_2021_215_MOESM1_ESM.docx-0-Gene_symbol
Caption: for targeted sequencing covered exons and selected introns in 69 DLBCL-related genes (Additional file **1**)  Additional file 1: Table S1. The description of 69 DLBCL-associated genes
Genes (68): NFKBIE CCND2 KDM6A LYN NSD2 EBF1 PAX5 IRF4 KMT2C BRAF CARD11 PTPN6 JAK3 SMARCA4 CD274 DTX1 INPP5D STAT3 MYD88 SGK1 TNFRSF14 TNFAIP3 STAT6 KMT2A ARID1A ERBB4 BTK MTOR PIM1 ID3 BCL10 FAT1 CREBBP BCL2 KMT2D CIITA GNA13 KRAS ATM FAS NOTCH2 TP53 SPEN TBL1XR1 MYC PTEN XPO1 CXCR4 CD79B PRDM1 ATR EP300 CCND3 CD58 KDR MEF2B NF1 SOCS1 B2M PLCG2 DDX3X CD70 ARID2 TET2 KLHL6 FOXO1 MED12 ROS1
